Paper: PMC10728283
Gene lists read by software from the paper's tables and supplementary files (Rummagene). Names were converted to human gene symbols, whatever the organism studied; row order is not kept.

Column: DataSheet1.docx-1-Drug_target
Caption: Click here for additional data file
Genes (6): ACE, ADRB1, CACNA1C, CACNA1D, CCNB2, CCNB3

Column: fphar-14-1224737.nxml--Exposure_drug_target
Caption: The target genes of ACEIs, ARBs, BBs, CCBs, and thiazide diuretics are shown in **Table 1**  Genetic regions and the number of instrumental variables of antihypertensive drug targetsAngiotensin-converting enzyme inhibitorsβ-blockersCalcium channel blockersCACNA1DCACNA1FCACNA1SCACNA2D1CACNA2D2CACNB1CACNB2CACNB3CACNB4CACNG1Angiotensin receptor blockersThiazide diuretics
Genes (10): CACNA1D, CACNA1F, CACNA1S, CACNA2D1, CACNA2D2, CACNB1, CACNB2, CACNB3, CACNB4, CACNG1
